Paper: PMC13672357
Source: Rummagene, which extracts columns of genes from supplementary tables. Genes are given as human symbols even where the study used another organism, and not in the table's order.

Column: 41467_2026_77855_MOESM4_ESM.xlsx-Sheet1-Supplementary_data_1_Positive_rates_of_the_18_core_autoantibodies_in_ESCC_patients_stratified_by_sex_and_age
Genes (16): RINL, PPHLN1, QTRT1, OCA2, MCM3AP, PDE8B, RBFOX3, INPP4B, SYT17, ABCA2, APEX2, KMT2C, SPATA6L, PHRF1, SLC45A3, PPP2R1A

Column: 41467_2026_77855_MOESM6_ESM.csv--Unnamed_2
Genes (9): CCNB1, HSPA1A, BIRC5, IGF2BP2, MMP7, TP53, CTAG1A, CDKN2A, MYC

Column: 41467_2026_77855_MOESM7_ESM.xlsx-Fig_3C-gene_name
Genes (1166): COL18A1, TNKS2, ZNF585A, PPP4R2, MMP24OS, VWA5B2, ZEB1, EZH2, COQ3, SFSWAP, CCDC136, GSTCD, ANKDD1A, KRT77, ZNF729, DTNBP1, ZNF236, ZIC4, MAPKAPK5, GSN, KIAA1755, IRAG1, MBTD1, ASPSCR1, RAB11FIP1, RREB1, KDM3A, TIAM1, GCM2, TTBK1, SATL1, AHNAK2, ECE1, HINFP, KLHL13, ACAD9, RAPGEFL1, RCOR2, TNS1, DEPDC5, BIRC6, TOGARAM2, TOX2, ATXN2, CTBP2, DHX40, HELZ, KMT5B, TTLL5, SYNPO2, HSF4, C10orf71, RACGAP1, SUN1, SNRNP40, BEST1, ALDH1A2, CAMLG, AIFM1, DYNC1LI2, TNRC6A, FSD1L, DOC2B, SLC4A7, ARID5B, BTN1A1, NELL2, HDAC9, ZNF264, GGT6, BBC3, CAPN9, KDM5D, TET1, SETD7, DNAI2, ZNF540, XKR4, COG1, CDK11A, CFAP20DC, SET, PIK3R2, TMEM53, RGL3, BCAR1, SLU7, RPS6KA6, RRP12, PHC2, ZSWIM8, PRIMPOL, PRDM2, IFT122, PI4KA, PRUNE2, TESK2, GPATCH8, TBCD, GRK2, PLEKHO2, HMGCR, CUX2, AQR, CCT6B, NSD3, TJAP1, TRIM41, ZNF516, SEMG1, MRRF, TUT7, USP28, WDR77, KCNH3, SSH1, ZNF148, PIK3R5, LIMS2, SPIN4, CCDC14, ERBIN, CHSY3, EVA1C, CNTNAP3B, NBPF8, ZBTB24, ARID4A, RBM22, PIK3CB, LRRN1, NKAPD1, UNC45A, MAPK7, KCNK2, PCARE, UNC13C, RTBDN, TSNAX, CFAP70, FAM186B, ABTB3, ASB2, SLC25A36, GPR150, CUL1, UBE3A, PARP6, RBM20, DCDC1, DMD, AHCTF1, ZC3H11A, RCC1, ASGR2, ASCL4, PHRF1, ZFP62, ANKRD45, MTMR8, TMF1, TRIM26, COQ8A, ZNF439, PPP1R12B, LENG8, HNRNPLL, ITGA1, FAM194C, LSM4, SUPT6H, NUTM1, GAS6, KRTAP10-9, C8G, XKRX, USP45, UVRAG, UBAP2L, BRME1, FRMD7, MCTP2, RBPJ, ZNF280C, FRMPD4, MYH11, ANKLE2, ATP7B, TRIP12, EPHA4, CHRAC1, ATP8B2, UBQLN4, CEP170B, PHTF1, SENP1, FAM47B, TSHZ2, APAF1, MEIS2, NEBL, CD99L2, CCNY, GSDMA, RAP1GAP, NCKAP5L, RHBDF2, MTA1, ZNF763, PRDM15, ZFYVE16, ALMS1, ZC3H4, ARHGEF7, PRDM10, ZNF615, TJP1, DNAH7, ABCC6, ERCC6L2, ZNF804A, SCAF8, SRD5A2, PHACTR3, NEDD1, NEIL2, ACCSL, ARCN1, MIS18BP1, DTX2, VWF, CPLX1, DNAJB7, GREB1, TTLL3, MFSD2B, KLF1, SPINT1, MAD2L2, GIMAP1, IFI16, SLC7A5, MRPL45, CDH18, CHRND, TCHH, IL36B, TSNAXIP1, CHD9, ASH1L, RNF17, FOXD1, BTBD9, SH3PXD2A, USP40, ABLIM1, SCARA3, LCOR, VARS2, NPC1L1, RHPN2, ADAMTS5, SYDE1, MS4A14, TIGD3, TPCN1, SLC11A2, SLK, POFUT4, MCM3AP, GSDME, KIAA1549L, NBPF14, COL22A1, SPIDR, ZNF618, LRBA, DOCK9, CNTN4, TRIM13, RNF31, KLHL5, ATOSA, ZBTB7C, GET4, YTHDC1, TMEM74B, RIGI, CARM1, PGLYRP2, TG, CIAO1, GNAS, LZTS1, CLASRP, SERPINI1, COLGALT2, CSRP3, G3BP2, ZNF311, NFKBIZ, XKR8, ZNF500, HHAT, EEF1D, RMP64, PAXX, LRRK1, ACSBG2, GALNT15, SELENOP, MIA2, APTX, PACS2, IDH3G, CILP2, ZBTB10, ZBTB7A, STAU1, VWA5A, CAV1, CERT1, CPNE4, SCFD2, PRKDC, DMRT2, RHOT2, ZNF48, SF3B1, ZNF335, ARHGEF1, SECISBP2, NFX1, COL14A1, PCDH19, MAP10, RNPS1, NEXN, SEMA3E, TXNRD3, COL5A3, TBCE, CELSR3, SLC38A11, AMER1, KMT2D, SLC4A10, DHX57, SCYL2, NSD1, APBB1, KLHL26, PRPF4, WDR48, DHPS, FOXC2, LPO, ZNF510, XRN2, WDR47, CASK, ADGRA3, RAD50, CERKL, CACNB1, HAND1, EEF2K, CLASP2, RABL2B, PHF1, HIVEP3, ZNF692, PLXNA4, SANBR, ZNF221, PCLO, PKD1, ATXN3, ACTR1B, FAXDC2, ROS1, MAGEA9, SLA2, CCDC47, IFFO1, KIAA1210, CNTNAP5, C1orf141, YPEL5, GOLGA8Q, CACNA1H, OR1S2, WDR81, ZNF613, PTPRG, KIF17, TP53I13, LRRC56, MLLT10, TRPC5, KLHL8, MPDU1, ZNF699, MATK, SHOX2, CFAP91, SLC9A3, ZNF792, ZNF397, ARAP3, GRK4, ARHGAP20, SRRM1, MYPN, CCDC120, CNKSR1, GARRE1, APMAP, ADAM22, DUOXA1, MAP3K3, LRRC7, PACSIN2, CLPB, SNCAIP, KLF7, ARNT2, EVI5, FAM161B, LIMCH1, TAF1L, PCDHGA11, SH3BP5L, RGS6, CCDC66, DOCK1, PCYT2, ZNF532, ACSM5, TSPOAP1, E2F1, PTPRR, FAT4, CASKIN2, EBF1, EFCAB5, IRS4, SYNE1, PLD2, SPEN, SH2D2A, ATF3, LDLRAD4, DTNB, CACNB2, CLTA, SH2D5, PTPN3, NDUFS1, SLITRK2, PCDHA6, CMYA5, GRAMD1A, ZNF710, XPO7, EZH1, NUP98, MAP7D3, NGRN, NCKAP5, SRRT, SLC12A6, MTUS1, PTCH1, PIGL, MUC4, ZMAT1, RUBCN, ZNF142, BDP1, COL24A1, DUSP9, ABCG1, ECT2, ATP7A, SNRNP70, SKP2, TEX2, LHX3, KAT6B, DTX4, DPY19L2, TBC1D1, IGSF11, MARK1, TNRC18, SVEP1, EXD3, RPAP3, NRK, CRH, ACTN2, SP100, SDCCAG8, REV1, THTPA, JCAD, MTR, ZNF326, LIN9, FMO3, RSPH10B2, GTPBP10, STEAP3, PSMB6, G6PD, ETS1, ARMCX1, DLGAP3, ALDH6A1, CPAMD8, PENK, OR4D9, WASHC1, ABCG2, DYNC2I1, CPD, ZNF280D, SMAP1, CKAP2, PPP6R3, USP35, IGDCC3, MTSS1, THADA, FHIP1A, DNM2, BRSK2, STOX2, CAPN7, GRAMD1B, TRUB2, SERTAD2, HOMEZ, NCAPD2, RETREG2, PKD1L1, BPTF, MIB2, LRRC28, MIGA2, TRPM3, H1-7, R3HDM1, POLD3, UNC80, SASH1, CACTIN, ZAN, ELF1, QTRT1, JRK, C1orf159, IFIH1, PRR14, ZNF471, ACSF2, BRF1, NARS2, DLG5, C11orf68, KIAA0319, DDX23, USP8, ZNF799, SPATA31G1, SYNGR1, SZT2, TXLNA, ACACA, TET3, POTEF, CEP112, ZNF638, TP53RK, USP25, ABCB7, FAM135A, ROBO3, CCHCR1, PEG3, SOX1, DPYD, CCSER1, KCNK5, PLIN3, GRIN3B, NANOGP8, LRRC40, COL4A3, VEZT, PHTF2, NAV3, BCR, DYSF, MAGEE1, ASPHD1, CHD1, AOC1, TRAK2, IRAK4, STIL, ZNF20, NTM, TNK2, CEP192, USP19, FANCM, L1TD1, PER1, ITPK1, JADE2, HYAL4, PBXIP1, TAF1, BTNL8, SCNN1A, PEBP4, ZNF688, MMS19, JAKMIP2, CKAP2L, L3MBTL2, SHE, COL11A1, SH3RF2, PUF60, GATB, SLC6A12, ZNF3, SYTL2, HTR3E, VPS13A, DZIP1L, WDFY4, MGA, TH, APOH, MARF1, NECAB3, WNK3, LMTK2, GLS, CHD8, IQSEC3, NAT9, EGLN3, FAM47C, EPC2, CEACAM21, CDCA2, TDRD7, NPHP3, ZNF717, WDR59, SLC9D1, ITSN1, ZC3H3, DAGLB, EMD, HTR1B, ZNF888, ZNHIT2, BBS9, LAMA3, GPX8, CTCF, MED6, PKHD1, SYT17, POP1, IGSF9B, PRPF40B, RRP1B, KHDC4, PARD3B, PTPRS, ZNF704, RNF111, GATA5, BSN, TRMT2A, ANKMY1, FRMPD2, ZBTB12, NOXRED1, ORC1, MAIP1, FBXL4, TMC3, HFM1, FYTTD1, ZDBF2, F8, FBH1, BOD1L1, GPSM2, RFX7, NUP155, OAT, KY, MACF1, ZNRF3, DST, ARHGAP6, STK31, RTTN, KIFAP3, METTL22, RUSC2, MECP2, PLCH1, FLNB, MED13, ANK2, CHPF2, FLI1, CDH7, FOXM1, USP37, KCNH8, MYO1F, ITSN2, MPRIP, PTK2, VRTN, TACC1, MEI1, VWA8, MTNAP1, STK32B, TTC3, SLC5A1, ALDH1A3, ORAI1, MYCBP2, ABI2, STMN4, IBTK, EP300, MIA3, WDR46, FEM1A, ZNF630, RPS6KB1, FAM222B, SBNO1, COL4A6, PLEKHH2, MSH6, SNPH, ISLR2, TSLIG3B, PKD2, ZNF229, SPOCK1, SMARCA2, RPS6KC1, PNKD, ASXL3, KIF13A, ANKRD18A, AKAP9, AIRE, HECTD4, USF3, IRX1, IQCN, CSN3, RUNX1T1, GRK6, POMGNT1, CRYBG1, KYAT3, TRPV4, ADAMTSL3, SAP30L, OR51S1, CAMSAP2, POLR2A, ESRP2, CNTN5, GRM5, TMEM44, POLH, PLA2G4F, LRRC8E, PRDM1, LIX1, VARS1, ARID4B, TP53BP2, GRIN1, GRHL3, CPEB4, SMG7, CNPY2, STXBP6, CCDC61, SPACA7, ANP32E, MGAM, TOM1, MAP1A, COL11A2, FSIP2, DDX56, GPR4, PLEC, MKI67, SETD6, STOML2, DGKH, CELF1, FBF1, SH3BP2, MLXIP, LGR6, POGZ, ZNF469, ZNF135, IQSEC1, CCP110, TAB2, N4BP2L1, CHD3, STRAP, DCLRE1A, SETX, SCMH1, ZIK1, RUNX2, IRAK3, CDC7, FAM120A, CDH15, RCOR1, REPS2, LTN1, ENOX2, CSN2, DOCK8, XPR1, GCC1, CDHR3, PSMC3IP, CDHR5, APC, VTI1A, NBPF3, PALLD, OR2J1, FAM111B, ZKSCAN5, EMSY, BFSP1, UBA2, ZNF707, RBL1, JARID2, CEP97, ENO1, PPARA, OTOG, EIF3CL, GDF1, RECQL5, PLAG1, RIMS1, NEK1, CDYL, NCSTN, TBC1D15, PRPF38B, CSMD3, TLN1, PDZRN3, CEP126, CLSTN1, RIN3, PI4K2A, C10orf53, CASC3, ITIH1, DCN, ZNF607, NOTCH2, MAST2, DMXL1, ZNF160, ZNF518B, RUNX1, CCSER2, HJURP, LMLN, NAE1, RAB34, FEM1C, MARCHF1, SEC23B, MGMT, VWC2, ZNF606, PRPF40A, C14orf180, EPN3, WASHC2C, FGFR1, POLR2B, OSBP2, FAM47E, ADD1, EHBP1, OVOL2, WDR7, IHO1, IQCE, PUS3, TRIOBP, ESYT1, TEX15, DGKI, RHBDL3, SREBF2, FER, PDXDC1, USP6NL, DNMT1, TASOR2, TTC39A, IQUB, SH3BP1, BLTP2, MBTPS1, MMS22L, EXOC7, ARMC12, LSM11, PIK3C2G, UTP4, ARAF, RGS3, EPS15, CFAP54, FAM76A, NFE2L3, TM9SF2, DNMBP, PCDH9, CELF3, RPGRIP1L, ANKRD28, MEF2A, ASMTL, ITGA4, TMC7, TOX3, TMEM273, PML, GPR82, CHST2, CDC25B, TIAM2, PCDH1, CACHD1, HPS5, RBM27, VPS33A, SRPK3, ZNF625, MAP9, ZNF415, MTHFD1L, GP2, PIAS2, PPP1R9A, GATD1, PEX5L, SPHK1, ECM2, NR3C1, AFDN, DRP2, PLEKHG6, USP26, TONSL, TAF3, PPRC1, SLC25A2, HRNR, EVPL, MUC2, ARK2C, ESYT3, MYOF, ZNF846, SYBU, C4orf54, TTN, FAM217A, PDIA6, LRTM3, GALNT5, DBF4, SLITRK6, MAP7D1, MADD, TRAK1, ZKSCAN8, WWC3, MYBPC1, DSCAM, NLGN1, IKZF3, MMRN1, DCLRE1B, TICRR, RPN1, PTPRB, PRPSAP1, SNW1, KIR3DL3, POLR1B, SLC43A2, ECHDC2, PRRC2B, CACNB4, PPP1R13B, NOTCH3, RWDD2B, CDC27, TCOF1, FAM193A, MAST4, THSD1, NGLY1, LIMS1, MN1, BEND7, LRRC53, CNOT7, SPEG, PCNP, PMF1, FLRT3, PHOSPHO1, NLRP7, VPS13D, WDSUB1, PDE4D, CHD7, ROBO2, PIK3R3, CUX1, SPSB3, KDM5C, ZNF641, ZFHX4, PAQR6, THAP5, MAGEC3, RCOR3, PFKM, CCDC150, MRPL19, PLEKHA8, HCN4, SYNPO, PBX1, CC2D2B, KIF26A, PDLIM5, KLF8, SPATA2, TMEM131, SCARF2, CIART, MAGI2, PRR23A, LRFN5, ARHGAP19, NOA1, CYP2E1, GGT5, HMGXB3, CRMP1, ZBBX, ASAH2, RAD51D, HECW1, NWD1, CACNA1G, RECK, DCTN1, CIMIP5, NBPF20, ZNF410, ABCA13, MAP4K5, CREB1, CD5, UBXN7, ZNF579, DMXL2, DNAAF11, USP15, GNRHR, CADM2, RYR1, RBBP4, EGR2, STAU2, PRAM1, PDZRN4, COG4, PRTFDC1, EMC2, METTL23, YY2, SQOR, BEND3, SH3GLB2, UBTFL1, HOXC8, ROBO4, CFAP65, PIDD1, BICD1, CPEB1, BZW1, BRD1, PTGES2, ZNF44, ZNF175, AKAP17A, OPA1, SH2D4B, TRIT1, KAT7, TIFAB, ARFGAP1, FAM13B, EEF1AKMT4-ECE2, SLC4A4, PDE9A, RBMY1F, NAGLU, ATP6V1H, TIA1, CDK5, MAX, CNTN6, ATP1B4, LIMK1, HACE1, DPYSL4

Column: 41467_2026_77855_MOESM7_ESM.xlsx-Fig_4B-Unnamed_1
Genes (190): VPS72, CUL9, CUX2, WDR6, C10orf71, ABI1, YLPM1, PPP2R1A, MACROD2, PPP1R9A, PRKCA, SPATA6L, LILRB1, STAU1, CCDC66, CTU2, CDC7, XPC, CACNA1H, MCM3AP, ERCC6, ZGRF1, JAKMIP2, AQP2, RUFY1, TLN2, RASA2, ADGRG2, GNE, MYO9A, EIF2AK4, DNAAF11, TMEM132B, TCF7L2, TAMALIN, CD163L1, NOP14, TAF3, EEIG1, H6PD, CSDE1, COL11A2, ABL2, CRMP1, FAT3, KMT2B, KMT2C, SAP25, DNMT1, PHRF1, BECN2, INPP4B, SVIL, TPRN, KTN1, APEX2, HLTF, OGDH, ZBTB18, KIFAP3, IKBKB, SNX17, YBX2, GRIP1, HMCN2, VEZT, SYT17, VPS13B, KIF19, TLE2, ROBO3, AGER, CTAG1A, NOTCH3, DDX53, LIMCH1, RERE, CENPE, FTSJ1, NLRC5, CKAP2L, RINL, ZKSCAN8, CELSR2, USF3, NUDT3, DDHD2, ILDR1, CTH, FAM110B, XYLT2, TRMT2A, CCNY, RAP1GAP, COL11A1, ROBO2, LARP4B, MEF2A, NR3C1, MTHFD1L, PCDH18, NRK, HAPSTR2, ABCA2, BRPF1, LRIG2, ADAMTSL1, MESP2, PRRX1, PIKFYVE, PSMD11, ASAP1, CUX1, DNAH6, MAGEA1, MAGEA3, BACE1, CIART, KHDRBS1, LUZP1, DEPDC5, WDSUB1, BEST1, GBA2, TNRC6A, CIC, CEP95, ZNF451, DUS3L, DOCK9, DMD, NELFE, CEP162, ALMS1, PDE8B, SLC45A3, ZNF618, QTRT1, ORC3, ZNF461, AREL1, FOXO3, USP21, SHC3, PKHD1L1, PLAGL1, ATXN3, SHCBP1L, DNAJA3, MRE11, CDC25A, ONECUT3, SEPTIN4, ZNF45, DHX34, SPIRE1, ZEB1, IRAG1, DNAJC9, PDE3B, ARHGAP33, TESK2, RGS12, ZNF341, TRMT10C, DAZ4, FMNL2, ITGA11, CHEK2, ADAM15, RUNX1T1, GIGYF2, METTL13, C6orf62, ZNF574, SUCO, KIAA1549L, CHD9, SENP1, BTG3, FOXB1, SFSWAP, SLTM, MEN1, PHF3, PPHLN1, MCTP2, ALDH3A1, AFF1, NFIB

Column: 41467_2026_77855_MOESM7_ESM.xlsx-Fig_4B-Unnamed_4
Genes (34): RINL, MAGEA3, ARFGEF2, SLC45A3, CTAG1A, LYAR, KMT2C, DIDO1, MCM3AP, SPATA6L, PPHLN1, C14orf180, INAVA, ABCA2, HTATSF1, JAKMIP2, QTRT1, ARPP21, VAV2, PHRF1, SYT17, PPP2R1A, APEX2, DGKI, MARCHF4, PDE8B, INPP4B, TULP2, TACC1, PCDH18, ADAMTS5, DOCK6, PRDM1, BEST1

Column: 41467_2026_77855_MOESM7_ESM.xlsx-Fig_4B-Unnamed_7
Genes (40): TACC1, SLC45A3, KMT2C, PPP2R1A, PHRF1, SPATA6L, CHD9, MARCHF4, ADAMTS5, ABCA2, SYT17, DIDO1, ARFGEF2, PPHLN1, PRDM1, DLG2, DGKI, EMILIN1, SMOC1, APEX2, SAP25, INAVA, XPC, FLRT3, ACSM2A, MAGEA3, RNF2, CTAG2, PDE8B, TP53, RINL, INPP4B, TLN2, QTRT1, NRK, HIVEP2, C14orf180, MCM3AP, CTAG1A, MRE11

Column: 41467_2026_77855_MOESM7_ESM.xlsx-Fig_4B-Unnamed_10; 41467_2026_77855_MOESM7_ESM.xlsx-Fig_5E-gene_name; 41467_2026_77855_MOESM7_ESM.xlsx-Fig_5F-gene_name
Genes (15): SYT17, RINL, PDE8B, QTRT1, SPATA6L, RBFOX3, KMT2C, SLC45A3, MCM3AP, PPHLN1, APEX2, PHRF1, INPP4B, ABCA2, PPP2R1A
